Gene lists read by software from the paper's tables and supplementary files (Rummagene). Names were converted to human gene symbols, whatever the organism studied; row order is not kept.

Genes (5): CNTN4, FILIP1, GAPDH, PHGDH, TFPI2
Column: fimmu-15-1297298.nxml-Table_3-Gene

Paper: PMC11082397
